Source: Rummagene, which extracts columns of genes from supplementary tables. Genes are given as human symbols even where the study used another organism, and not in the table's order.

Genes (5): AXIN1, CORO1C, MAPK14, PPP1R12A, SHPRH
Column: main.nxml-Table_2-circRNA_and_miRNA_symbols

Paper: PMC11567935
